Source: Rummagene, which extracts columns of genes from supplementary tables. Genes are given as human symbols even where the study used another organism, and not in the table's order.

Genes (21): AURKA, AURKB, CCNA1, CCNA2, CCNB1, CCNB2, CCNE1, CCNE2, CDC25B, CDC25C, CDK1, CDK2, CDK4, CHEK1, KIF11, MELK, NEK2, PBK, TOP2A, TYMS, WEE1
Column: v1.xml-Table_2-Gene_Name

Paper: PMC13726364
